Gene lists read by software from the paper's tables and supplementary files (Rummagene). Names were converted to human gene symbols, whatever the organism studied; row order is not kept.

Genes (1063): AAAS AAMP ABCA2 ABHD1 ABI3 ABO ABTB1 ACE ACOT2 ACOT4 ACTB ACTL10 ACTL6B ACTN1 ADAM17 ADAMTS2 ADCY6 ADGRB1 ADRA2B ADRM1 AEBP1 AGFG2 AGPAT3 AHNAK2 AHSA1 AIRE AJM1 AK1 ALKBH4 ALPK3 ALX3 ALYREF AMBP AMDHD2 AMMECR1L AMZ1 ANAPC11 ANAPC2 ANG ANKRD13D ANKRD39 ANO1 AP1S1 APRT AQP2 AQP5 AQP6 ARAP1 ARFGAP2 ARHGAP30 ARHGAP9 ARHGDIA ARHGEF28 ARHGEF40 ARL16 ARPC5L ARRDC1 ASPHD1 ASTL ATG101 ATP5F1D ATP5F1E ATP5MC1 ATP6V0C ATXN2L AURKA AXIN1 AZIN1 B3GAT3 B4GALT7 BAG3 BAHCC1 BAIAP3 BANF1 BASP1 BBLN BCAR1 BCL9L BCO1 BDH1 BEGAIN BHLHA15 BICDL2 BIN2 BLOC1S4 BOLA1 BOLA2B BRAT1 BRD2 BRD3 BRD3OS BRF1 BRI3 BRICD5 BRMS1 BTBD6 C12orf57 C14orf132 C14orf180 C14orf93 C17orf58 C1orf159 C20orf204 C2CD2 C3orf18 C3orf22 C8orf33 C9orf50 C9orf78 CA11 CABLES2 CACNA1G CACNA1S CACNB3 CACNG1 CACNG4 CALML3 CALML4 CAPG CAPN7 CAPNS1 CARD14 CASKIN1 CASKIN2 CATSPER1 CBARP CBX1 CCDC137 CCDC142 CCDC174 CCDC33 CCND1 CD248 CD2BP2 CD7 CD74 CD79B CDCA4 CDH17 CDH24 CDH3 CDIPT CDK10 CDK13 CDK18 CDK2 CDT1 CEBPB CELA1 CELF1 CELSR2 CENATAC CENPT CEP170B CERS2 CFAP157 CFAP410 CFAP73 CGN CGREF1 CHGA CHMP4A CHRNA4 CHST13 CIAO3 CIB3 CILP2 CIMIP2A CLBA1 CLDN3 CLDN6 CLDN9 CLEC16A CLIC3 CLK2 CLK3 CLMB CLN6 CMIP COG8 COL18A1 COL20A1 COL6A2 COL6A3 COL9A3 COMMD5 COPE COPS6 COQ4 CORO1B CORO2A COX4I1 CPM CPNE7 CRAT CRB2 CREB3L1 CREB3L4 CRELD1 CRIP2 CRLF1 CRTC2 CSE1L CSGALNACT2 CSNK1D CSRP1 CST6 CSTF1 CTRB1 CTRB2 CTSZ CTU2 CXCL12 CXCR5 CYB561 CYBA CYP1B1 CYP4F12 CYSRT1 DBNDD1 DBNL DBP DCAF11 DCST1 DCST2 DCXR DDB2 DDX19A DDX49 DDX51 DDX54 DEF8 DEFB115 DEGS2 DERL1 DEXI DGKA DHPS DIDO1 DIP2C DLG2 DLX1 DLX2 DMPK DMWD DNAJB8 DNASE1 DNASE1L2 DNMT3L DOC2A DOK7 DPCD DPEP1 DPH7 DPM1 DPM2 DPM3 DPP3 DRC4 DUS1L DUSP1 DUSP2 DVL3 E2F4 E4F1 ECHDC3 EDF1 EEF1A2 EEF1G EFCAB13 EFNA1 EFNA3 EHBP1L1 EHMT1 EIF1AD EIF4A2 EIF4E1B ELMO3 ELMOD3 EMC8 EME2 EMILIN3 EML3 EMP2 EMX1 ENTPD2 ENTPD8 ENTREP3 EPB41L4B EPN3 EPS8L3 EPX ERCC3 ERN1 ESPL1 ESRRB ETNK2 ETV2 EVL EWSR1 EXOC3L1 EXOC3L4 EXOSC6 F11R FAAP100 FADD FAM178B FAM193B FAM194C FAM3B FAM89B FANCE FASN FASTKD4 FBLIM1 FBRSL1 FBXL18 FBXL8 FBXO24 FCHSD1 FCN1 FCN2 FCN3 FDPS FGF19 FGF3 FGFR4 FHL2 FIBCD1 FIGNL2 FITM1 FLAD1 FLG2 FLOT1 FLT4 FMOD FOXA1 FOXH1 FOXR1 FREY1 FRG2C FTSJ3 FUS FUT7 FXYD1 FXYD6 FXYD7 GABRP GALNT9 GALR2 GAN GARIN5B GATA2 GATA5 GATD3 GBA1 GBGT1 GCK GCN1 GCSH GDF7 GFER GGA2 GID8 GLI1 GLI4 GLIS2 GLRX5 GMCL2 GMPR2 GNA13 GNB5 GNGT2 GNPTG GPBAR1 GPIHBP1 GPR132 GPR37L1 GPRC5C GPRIN1 GPS1 GPT GRIN1 GRIP2 GRK2 GRK6 GSDMD GSE1 GSTM3 GSTM5 GTF3C5 GZMB GZMH H1-3 H2AC15 H2AC20 H2AC21 H2AC7 H2BC9 H3-3B H3C6 H3C7 H3C8 H4C1 H4C5 H4C6 H4C7 HAUS5 HBZ HCFC1R1 HCN3 HDAC7 HDLBP HECTD4 HEMK1 HGS HIRIP3 HK2 HLA-DMA HMGN1 HNF4A HNRNPAB HOXC10 HOXC11 HOXC4 HOXC5 HOXC6 HOXC8 HOXC9 HRH1 HRH3 HRNR HS1BP3 HSF4 HSP90AA1 HTR3D IAH1 IDI1 IFT22 IFT38 IFT43 IGFALS IGFLR1 IGFN1 IKBKE IL11 IL12RB1 IL17C IL17RC IL18BP IL1RN IL34 INO80B IP6K3 IPO4 IPPK IRF1 IRF9 IRX4 ISM2 ISYNA1 ITGB2 ITGB4 ITPK1 ITPRIPL2 JAG2 JPH3 JTB KALRN KAT5 KCNJ18 KCNK7 KCNQ2 KCNS3 KCP KDM6B KIF12 KIFC2 KLHDC4 KLHDC9 KLHL26 KLHL33 KLHL36 KLHL38 KPNA2 KRT1 KRT18 KRT19 KRT6B KRT72 KRT73 KRT74 KRT75 KRT77 KRT78 KRT79 KRT80 KRT82 KRTAP10-11 KRTAP10-12 KRTAP12-1 LAMA5 LAMB1 LARGE2 LBX2 LCN1 LCN2 LENEP LFNG LIME1 LIMK1 LLGL2 LMX1B LOXL1 LPCAT1 LPIN3 LPO LRCH4 LRP4 LRRC14 LRRC24 LRRC25 LRRC3 LRRC45 LRWD1 LSM14B LSR LTBP3 LTC4S LTO1 LY6E LY6H LYPD2 LYSMD1 MACROD1 MAF1 MAMDC4 MAN2B1 MAP2K3 MAP3K11 MAP3K6 MAP3K9 MAPK15 MAPK8IP1 MAST3 MATCAP1 MC1R MCEE MDP1 METRNL MGAT4B MIDEAS MIDN MIMS2 MKS1 MKX MLKL MLST8 MLYCD MMP25 MOCS3 MOGAT3 MOGS MPG MPHOSPH10 MR1 MRFAP1L1 MRPL11 MRPL41 MRPL53 MRPS34 MRPS7 MTA1 MTA2 MTG2 MTMR11 MTMR4 MTSS2 MUC12 MUC17 MUC20 MUC4 MVD MYBPHL MYG1 MYL12A MYL12B MYO15B MYOG N4BP3 NACAD NAPRT NAT16 NATD1 NAV1 NDOR1 NDUFAF3 NDUFB10 NDUFS3 NECTIN4 NEDD8 NELFB NEURL1B NFASC NFATC2 NHP2 NIBAN2 NKD2 NLRC3 NME1 NME1-NME2 NME3 NOD1 NOL3 NOVA2 NOXO1 NPAS4 NPDC1 NPEPL1 NPRL3 NPTX2 NR4A1 NRBP2 NSMF NT5C NTN3 NUAK2 NUBP2 NUDT14 NUDT16L1 NUP214 NUTF2 ODF1 OGFR OPTC OR1J2 OR1J4 OR4D1 ORAI2 OSBPL2 OSGEP OSGIN1 OTUB2 OXLD1 P4HB PACSIN3 PAM16 PATZ1 PAXX PC PCGF1 PCIF1 PCNX3 PCOLCE PDE2A PDE4C PDE6G PDF PDGFA PDRG1 PELI3 PEX16 PFDN5 PFKL PGAM2 PGP PHACTR3 PHB1 PHB2 PHLDA3 PHLDB1 PHPT1 PHYKPL PI4KB PILRA PILRB PIP5KL1 PKD1L2 PKDCC PKLR PKM PKP1 PLAGL2 PLD4 PLEKHG2 PLK1 PLOD3 PLTP PMEL PNKD PNPO POFUT1 POLL POLM POLR2I POLR3H POMT1 PPFIA4 PPP1R27 PPP2R5C PPP4C PRDM7 PREB PRELID3B PRIMA1 PRKAR1A PRM1 PRPH PRR15L PRR30 PRR7 PRRC2B PRRT2 PRRT3 PRRX2 PRSS36 PRSS8 PSMA7 PSMB11 PSMB5 PSMG3 PSRC1 PTCRA PTGES PTGES2 PTK2 PTPA PTPN3 PTPRN2 PTRH1 PUF60 PVRIG PWP2 PYM1 QRFP QTGAL RAB11FIP3 RAB13 RAB17 RAB5B RABGGTA RAC3 RALGDS RAPGEF3 RARG RASAL1 RBM17 RBM19 RBM42 REC8 RECQL4 RECQL5 RELA RELL2 REN RETREG2 RETSAT RFNG RGS3 RHBDD3 RHBDF1 RHBG RHEBL1 RHOB RHOD RHPN1 RIMS4 RIN1 RIN3 RIPK4 RITA1 RMI2 RMND5B RNASE4 RNASEH2C RNF151 RNF166 RNF168 RNF208 ROGDI ROM1 ROPN1L RPL10A RPL13 RPL18 RPL26L1 RPL28 RPL35 RPL3L RPL41 RPL6 RPL8 RPLP0 RPS2 RPS21 RPS27 RPUSD1 RTEL1 RUSF1 RXRA S100P SACK1A SAMD10 SAP25 SAP30BP SCAMP3 SCN2B SCN4B SCNM1 SCNN1D SCYL1 SDC4 SEC14L1 SEMA3F SEMA4A SEPHS2 SEPTIN4 SERPINA10 SEZ6L2 SF3B4 SGSH SH2B2 SH3BGR SH3BP2 SH3GLB2 SH3PXD2B SHANK2 SHH SIPA1 SIX5 SKAP1 SLC16A3 SLC17A9 SLC22A11 SLC25A34 SLC25A44 SLC26A11 SLC27A3 SLC27A4 SLC2A4RG SLC2A6 SLC2A8 SLC33A2 SLC34A3 SLC35B1 SLC35E1 SLC38A8 SLC39A1 SLC41A1 SLC41A3 SLC48A1 SLC4A5 SLC50A1 SLC5A11 SLC61A1 SLC6A17 SLC6A3 SLC6A6 SLCO2A1 SLCO2B1 SLURP1 SLX9 SMCO1 SMPD3 SMUG1 SMURF2 SNAI3 SNCB SNX11 SNX30 SOX13 SOX18 SP2 SP6 SP7 SPACA4 SPATA20 SPATA2L SPATC1 SPATC1L SPG7 SPINK4 SPOP SPRYD3 SPSB3 SPTB SPTLC1 SQSTM1 SRC SREBF1 SRMS SRRT SSBP4 SSNA1 SSUH2 ST3GAL1 ST6GALNAC4 ST6GALNAC6 STKLD1 STMN3 STPG3 STRA6 STX16 STX6 STXBP1 SULT1A4 SURF1 SURF6 SV2A SYNE3 SYNGR2 SYNGR3 SYNPO SYT2 SYTL1 TACO1 TAF1C TAF4 TAOK2 TBC1D24 TBCB TBL3 TCF23 TCF25 TCFL5 TEAD3 TECPR1 TEDC1 TEX19 TFF3 TFRC TGFB3 TGIF2 TGM1 TGOLN2 THEM6 THOC6 TINF2 TM9SF1 TMBIM1 TMC5 TMC6 TMC8 TMED9 TMEM106C TMEM179 TMEM184A TMEM190 TMEM203 TMEM222 TMEM270 TMEM39B TMEM40 TMEM59L TMEM82 TMEM88 TMEM9 TMEM94 TMPRSS4 TNFAIP2 TNFRSF12A TNFRSF6B TNS2 TONSL TOP1MT TOR1A TOR1B TOR2A TOR4A TPD52L2 TPPP TPRN TPT1 TRADD TRAP1 TRAPPC6A TRIB1 TRIM28 TRIM41 TRMT61A TROAP TRUB2 TSEN54 TSPAN10 TSR3 TSSK4 TTC16 TTC31 TTLL13 TUBA1C TUBB1 TUBB3 TUBB4B TUFM TUFT1 TUT1 UBAC1 UBASH3A UBE2J2 UBE2S UBE2V1 UBE2Z UCK1 UCKL1 UROC1 USF1 USP20 USP3 UTS2R VASN VAV2 VGF VIL1 VIPAS39 VKORC1 VPS28 VPS9D1 WBP1 WDR20 WDR37 WDR38 WDR4 WDR83 WDR83OS WFDC1 XKR7 XRCC3 XTBD1 XXYLT1 YKT6 YY1 ZBP1 ZBTB45 ZBTB46 ZBTB7B ZC3H18 ZC3H3 ZDHHC11 ZFP36L1 ZFP41 ZFTRAF1 ZFYVE21 ZNF16 ZNF224 ZNF225 ZNF250 ZNF276 ZNF3 ZNF367 ZNF469 ZNF512B ZNF623 ZNF638 ZNF668 ZNF687 ZNF696 ZNF707 ZNF789 ZNF79 ZNFX1 ZNHIT1 ZNRD2 ZXDC
Column: pnas.1615015114.sd02.xlsx-Sheet1-genes_with_VDR_peaks_with_and_without_D3
Caption: VDR-binding site within 30 kb, suggesting direct VDR regulation (Fig. 6E, Fig. S7E, and **Dataset S2**)

Genes (796): AANAT ABAT ABCA5 ABCC5 ABCF3 ABCG5 ABCG8 ABHD12B ABHD2 ABT1 ACOT7 ACRBP ACTN4 ACTR1B ACYP1 ADAMTS14 ADAMTSL3 ADAP1 ADCY3 ADD1 ADGRG6 AGT ALG3 ALKBH5 AMACR ANKRD11 ANKRD30BL ANKRD40CL ANKRD42 ANKS4B ANP32E ANXA9 AP2M1 AP5Z1 APCDD1L APLP1 APOD AQP3 AQP8 ARHGAP33 ARHGEF2 ARL8B ARMC5 ARNT ARNT2 ASL ATOH8 ATP5MJ ATP6V0E1 ATP6V1A ATR B3GALT6 B9D1 BAGE BAGE3 BAGE4 BAGE5 BBOF1 BCL11B BFAR BIN1 BLTP2 BLVRB BMP1 BNIPL BORCS8-MEF2B C12orf43 C16orf46 C19orf53 C1QTNF12 C1orf21 C1orf226 C1orf56 C2CD4D C2orf78 C8orf58 C8orf76 CA14 CABP7 CACNA1B CACNG3 CALCOCO1 CALR CAMK2N2 CAPN12 CASP8 CAVIN1 CCAR2 CCDC97 CCER1 CCM2L CCNL1 CCT8L2 CD300A CD72 CD9 CDC42SE1 CDC50B CEBPD CELF3 CEP19 CERCAM CFAP100 CFAP251 CFAP61 CHRNA3 CHRND CHRNG CHTOP CIAO1 CIB4 CIMAP1C CIRBP CLASP1 CLCNKA CLEC4F CLIP4 CLN8 CLPTM1L CLSPN CLTC CNOT8 CNPPD1 CNPY3 CNTROB COL1A1 COL2A1 COLGALT2 COPA COQ2 COQ8B COX19 COX5B COX8A CPEB1 CRCP CREB3 CREBBP CRIP3 CRNKL1 CRPPA CRYGS CSH2 CSPG4 CSTPP1 CTCFL CTDSP1 CTHRC1 CTSA CTSS CUX2 CX3CR1 CYP2W1 CYP3A5 CYTH1 DAND5 DCAF4 DCUN1D4 DENND2A DENND4A DHX15 DLGAP4 DNAJC14 DOCK6 DRD3 DUSP11 DUSP6 DYNLL2 ECE2 EED EHBP1 EIF2A EIF3H EIF4A3 EIF4E2 EIF6 ELF4 ELL ELN ENDOU ENTPD5 ENTPD6 EPHX3 EPS8L1 ESR2 ESRP1 EVA1A EVA1B EXD3 EXOC3L2 FAAP20 FAHD2A FAM163A FAM174C FAM186A FAM241B FAM3D FANCA FANCG FARSA FAXDC2 FBXO42 FDX2 FERMT3 FIGLA FKBP8 FLRT1 FLRT3 FNBP4 FNDC7 FOXB2 FOXF2 FOXN2 FSD2 FUT9 FUZ FYN FZD1 GAA GAB1 GABPB2 GADD45G GADD45GIP1 GBA2 GGCT GGT1 GH2 GHRHR GLRA1 GNAS GNMT GOLGA3 GON7 GOSR2 GPN2 GPR135 GPR6 GRB10 GRIK5 GRK7 GSDMB GSK3B GSTA2 GUCD1 GZMA H2BC21 HAPSTR1 HCK HEATR4 HECTD1 HECW2 HELB HES6 HLA-DMB HMGXB3 HNF1A HNRNPA0 HNRNPK HOMER2 HOMER3 HOXB13 HPD HPSE HR HSD11B2 HSPB7 ICAM3 IER5 IFI35 IFRD1 IGDCC3 IL18R1 IL1B IL20RB IL2RA IL5RA ILF2 IMPDH1 INCENP ING4 INHBB INHBE INO80E IRF5 ISOC1 ITPKC ITPRIP ITSN2 IVL JAKMIP3 JKAMP JMJD4 JMJD6 JMY JPH2 JRK KANK2 KCNAB1 KCNAB3 KCNC1 KCNG3 KCNK16 KCNK17 KCNK9 KCNN4 KCTD14 KIRREL2 KLF2 KLHDC8A KLHL28 KLHL3 KLK11 KLK12 KLK13 KLK14 KRT13 KRT15 KRT222 KRT35 KRT36 KRT8 KRTAP10-1 KRTAP10-10 KRTAP10-2 KRTAP10-3 KRTAP10-4 KRTAP10-5 KRTAP10-6 KRTAP10-7 KRTAP10-8 KRTAP10-9 KXD1 L3HYPDH LAMTOR1 LAPTM5 LARP4 LCA5L LDLRAD4 LEMD1 LGI3 LGTN LIF LINGO1 LINGO4 LPAR1 LPAR5 LRFN5 LRP10 LRRC4 LRRFIP1 LRTOMT LY6K LYAR LYPD6 MACROD2 MACROH2A1 MAEA MAFA MAGEA8 MAML1 MAPK7 MARK4 MASP2 MATN1 MATR3 MAU2 MC2R MCM3 MCMDC2 MDM4 MED25 MEF2B MEIS1 MESP1 MESP2 METAP2 METTL21A METTL23 MFAP4 MFSD11 MICAL2 MLH3 MLLT11 MMP14 MMP19 MNMIP1 MNX1 MORN5 MPP7 MRC2 MRGPRF MRI1 MSMP MTDH MTHFD1 MTX3 MX1 MXRA7 MYCBPAP MYCN MYH6 MYH7 MYO18A MYOD1 MYRF MYSM1 NAA11 NAA40 NAA50 NAALADL2 NASP NBPF15 NCALD NCAN NCSTN NDRG1 NDUFA8 NDUFC2 NEFM NELFCD NEURL2 NGDN NGRN NHEJ1 NHERF2 NHLH1 NIFK NIN NIP7 NIT1 NMNAT3 NOL6 NOM1 NOS1AP NOSIP NOXA1 NPHP4 NPHS1 NPPA NPPB NPR1 NPW NR2C2AP NRROS NSD1 NSG1 NT5C3A NTHL1 NUCB1 NUDT18 NUMA1 NUMBL NUP85 ODF2 OLIG3 ONECUT1 OPLAH OPTN OR11G2 OR1B1 OR1F1 OR1L4 OR1N1 OR1Q1 OR6S1 ORMDL2 ORMDL3 OSM OTUB1 OTULIN OXTR P2RX7 PAPPA2 PARN PCDHGA10 PCDHGA11 PCDHGA12 PCDHGA7 PCDHGA8 PCDHGA9 PCDHGB4 PCDHGB5 PCDHGB6 PCDHGB7 PCK1 PCSK6 PDCD1 PDE1B PDE4DIP PDIA6 PDIK1L PDSS1 PEBP1 PEG10 PER2 PFDN2 PHETA1 PIGO PIGX PIGZ PIK3C2B PKNOX1 PLCE1 PLCG1 PLCL2 PLD1 PLEK2 PLEKHA4 PLEKHD1 PLEKHO1 PLOD2 PLS1 PLS3 PLXNA1 PMEPA1 PNMA1 POLE POM121L2 POP1 PPARD PPP1R12C PPP1R13B PPP1R15A PPP1R1A PPP1R2 PPP1R3B PRAC1 PRAC2 PRICKLE1 PRKAB1 PRODH2 PRPF38B PRRG2 PRRT4 PRSS27 PRSS38 PSCA PSEN1 PSMC5 PSMD9 PTAFR PTPN11 PXMP2 QNG1 QPRT QSOX2 R3HDM1 RAB18 RABIF RAC1 RAD23A RAF1 RAP1GAP RAPH1 RARRES1 RARS1 RASGRP4 RAVER1 RBP2 RCN2 RDH13 REEP4 RELL1 REM2 REX1BD RFLNA RFX8 RFXANK RGP1 RHBDF2 RHOBTB3 RIDA RIIAD1 RMI1 RNASE11 RNASE12 RND2 RNF215 RNF8 RORC RPAP3 RPL27 RPRML RPS17 RSKR RTP5 RUBCNL RXFP4 RYR1 S100A1 S100A10 S100A11 S100A13 S100A14 S100A16 SACK1C SAMD7 SARNP SCARF2 SCGB3A1 SCIN SDC2 SDCBP2 SDF2 SDF4 SEC14L2 SEC61A1 SELPLG SERP1 SERTAD3 SFN SFTPC SGCE SH2D6 SIM2 SKI SKIL SKOR1 SLA SLC11A1 SLC16A6 SLC1A5 SLC20A1 SLC22A12 SLC22A7 SLC23A1 SLC23A3 SLC25A24 SLC26A4 SLC30A6 SLC35D2 SLC43A2 SLC45A2 SLC5A2 SLC7A4 SLC9A3 SLX4 SMARCAL1 SMARCD2 SMARCD3 SMARCE1 SMG9 SNAP47 SNAPIN SNRNP200 SNRPD3 SNX16 SOCS2 SPAG4 SPATA24 SPATA25 SPATA31G1 SPATA46 SPIRE2 SPN SPO11 SPPL2A SPPL2C SPTBN1 SPTBN4 SRARP SRM SRP54 SRSF2 SSBP3 ST6GALNAC1 STAT3 STIP1 SUGP1 SULF1 SUMO2 SUN1 SUPT6H SUSD3 SV2C SYCE2 SZRD1 TAF3 TARDBP TAS2R40 TBX21 TDRD9 TDRKH TERT TESC TESK1 TEX28 TFAP2C TGFB1 TGFB1I1 TGFB2 TGM2 THAP11 THEM5 THOC5 THRSP TICRR TIGD1 TIGD6 TIGD7 TIPE3 TKTL1 TLK1 TLN1 TLX1 TM9SF3 TMCC3 TMEM106A TMEM127 TMEM128 TMEM219 TMEM243 TMEM253 TMEM51 TMSB4X TOGARAM1 TOMM7 TOX2 TP53TG3 TP53TG3B TPCN2 TPM4 TRANK1 TRAPPC1 TRIM27 TRIM55 TRIM63 TRIM7 TRIQK TRNT1 TRPM8 TSC2 TSEN15 TSN TSPAN2 TSPEAR TSTD1 TULP2 TYK2 UBA52 UBE2I UBL4B UBR2 UBR7 UCN3 UGCG UGP2 UMPS UNC13C UPP2 UQCR10 USP10 VANGL1 VAT1 VCP VCPKMT VDAC2 VPREB1 VPS4A VWA5B2 WNT7A XPA XPO6 YPEL2 ZBTB17 ZBTB49 ZC2HC1C ZCCHC24 ZDHHC1 ZFR ZGLP1 ZIC4 ZMAT5 ZMYM5 ZNF219 ZNF263 ZNF284 ZNF32 ZNF398 ZNF425 ZNF461 ZNF483 ZNF487 ZNF567 ZNF574 ZNF595 ZNF598 ZNF599 ZNF706 ZNF718 ZNF75A ZNF777 ZNF786 ZRANB3 ZSWIM1 ZSWIM4
Column: pnas.1615015114.sd02.xlsx-Sheet1-Genes_with_VDR_elements_only_control
Caption: VDR-binding site within 30 kb, suggesting direct VDR regulation (Fig. 6E, Fig. S7E, and **Dataset S2**)

Genes (401): AARS1 AASDHPPT ABCF1 ACIN1 ACP1 ACTBL2 ACTN1 ACTN3 ACTN4 ACTR1A ACTR2 ADAR AHCY AHNAK AKR1C1 AKR1C2 AKR1C3 ALDH18A1 ALDOA ALDOB ALDOC ALYREF ANXA2 AP1G1 AP1M2 AP2A1 AP2M1 AP2S1 ARCN1 ARPC1B ARPC3 ARPC4 ATG16L1 ATG16L2 ATP2A2 BAZ1B BRIX1 BTF3 BUB3 CACYBP CAND1 CAPRIN1 CAPZA1 CAPZA2 CAPZB CBX5 CC2D2A CCAR2 CCDC137 CCT2 CCT3 CCT4 CCT5 CCT6A CCT7 CDC5L CHD3 CHD4 CHD5 CKAP2 CKAP4 CKAP5 CLIC1 CMAS COPA COPB1 COPB2 CPNE2 CPNE3 CPNE4 CPNE5 CPNE6 CPNE7 CPNE8 CPNE9 CRB2 CRIP2 CSDE1 CSNK1A1 CSRP1 CTBP1 CTBP2 CTTN DALRD3 DARS1 DDOST DDX1 DDX23 DDX27 DDX3X DDX3Y DDX46 DDX6 DHCR7 DHX15 DKC1 DNAJA1 DNAJC16 DRG1 DSP DYNC1H1 EBNA1BP2 EEF1B2 EEF1D EEF1G EFTUD2 EIF2AK2 EIF2S1 EIF2S2 EIF2S3 EIF3A EIF3B EIF3C EIF3CL EIF3D EIF3E EIF3H EIF3I EIF3L EIF4B EIF4E EIF4G1 EIF5A EIF5A2 EIF5AL1 EMD EPHB3 EPPK1 EPRS1 ERH ERLIN1 ERLIN2 ESD ESYT1 EVL EWSR1 FARSB FAU FBL FBXW7 FEN1 FKBP3 FKBP4 FLII FLNB FTSJ3 FUBP3 G3BP1 G3BP2 GAPDH GDI2 GNB1 GNB2 GNB3 GNB4 GTPBP4 H1-10 HDAC1 HDLBP HMGB1 HMGB2 HMGN2 HNRNPA0 HNRNPD HNRNPDL HNRNPUL1 HNRNPUL2 HP1BP3 HRG HSPA4L IARS1 IGSF3 IK IMMT ISG15 ITIH6 KBTBD3 KRT80 LARP4B LASP1 LDHA LGALS3 LRRC59 LRRN1 LSM14A LSM14B LUZP1 MAP1B MAP4 MCM2 MCM5 MCM7 MICAL2 MORC4 MT-CO2 MTA1 MTA2 MTHFD1 MYBBP1A MYH14 MYL12A MYL12B MYL6 MYL6B MYO1A MYO1B MYO1C MYO6 NACA NAP1L1 NAPA NAT10 NCKAP1 NCKAP1L NIFK NME1 NME1-NME2 NME2 NOL11 NOP2 NOP56 NOP58 NOP9 NUMA1 NUP153 OSBPL11 OTUB1 PABPC1 PABPC1L PABPC1L2A PABPC1L2B PABPC3 PARP1 PDE5A PES1 PGD PGK1 PHB1 PHF5A PPIA PPP1CA PPP2CA PPP2CB PRDX2 PRKCI PRKDC PRMT1 PRMT8 PRPF19 PRPF3 PRPF31 PRPF6 PRPF8 PSMD11 PSMD6 PTBP1 PTBP3 PUF60 RAB10 RAB1A RAB1B RAB3GAP1 RAB5A RAB5B RAB5C RAB7A RAD50 RARS1 RBBP4 RBBP7 RBM14 RBM23 RBM28 RBM4 RBM4B RCC1 RCC2 RILPL2 RNH1 RPL12 RPL18A RPL19 RPL23 RPL30 RPL32 RPL36 RPL36A RPL36AL RPL38 RPL9 RPLP1 RPLP2 RPN1 RPN2 RPS10 RPS15 RPS17 RPS24 RPS27 RPS27A RPS27L RPS28 RPS29 RRBP1 RSL1D1 RTCB RUVBL1 RUVBL2 S100A10 S100A11 SACK1B SACK1H SAFB SAP18 SARNP SEC31A SEC31B SEC61A1 SEC61A2 SERBP1 SF3A3 SF3B1 SF3B2 SF3B6 SLC1A5 SLC25A31 SLC25A4 SLC25A5 SLC25A6 SLC43A2 SLK SMARCA1 SMARCA5 SMC1A SND1 SNRNP200 SNRNP70 SNRPA1 SNRPB SNRPD2 SNRPE SNRPF SNRPN SNU13 SON SP100 SPTBN1 SQSTM1 SRP14 SRRT SRSF5 SRSF6 SRSF9 SSR4 SSRP1 STIP1 STUB1 SUB1 SUMO2 SUMO3 SUMO4 SUPT16H SYMPK SYNE1 TAGLN2 TBL2 TBR1 TCP1 THOC2 THRAP3 TMPO TOP2A TOP2B TPM2 TPM3 TPM4 TRA2B TRIM25 TRIM28 TXNDC17 U2AF1 UBA52 UBB UBC UBE2M UBL5 USP10 UTP14A UTP15 VAPB VDAC1 VDAC2 VDAC3 VDR WDR1 XPOT XRCC5 XRCC6 YBX1 ZMYND8 ZNF574
Column: pnas.1615015114.sd03.xlsx-VitD_G1-GeneName
Caption: 1,25(OH)2D3 to identify the proteins associated with VDR when it is bound to DNA (**Dataset S3**)

Paper: PMC5358377
